Paper: PMC12604666
Source: Rummagene, which extracts columns of genes from supplementary tables. Genes are given as human symbols even where the study used another organism, and not in the table's order.

Column: lqaf143_supplemental_file.xls-Pathogenic-Symbol
Genes (194): PTEN, ADNP, CHD8, SHANK3, SH3TC2, PEX10, MMP14, FAM161A, AIRE, CACNA1F, SDHD, ODAD4, MPL, CREBBP, CHST3, SPAST, TSC2, NOTCH1, NKX2-5, LZTR1, MMUT, JAG1, ARSA, FRAS1, GLI3, RPGR, P3H2, EPCAM, VHL, SLC12A3, SMPD1, GBE1, ZFPM2, AGXT, HYAL1, COQ4, KCNQ2, UBR1, DMD, PMS2, PDE6B, MYO7A, FANCC, SBF2, CAPN3, PEX19, IDS, BMPR2, DYSF, TP53, MSH6, IQCB1, KRT5, LAMA2, VRK1, SIN3A, KCNQ1, LOXHD1, FLCN, TSC1, MAK, AHDC1, IFT172, UGT1A1, AARS1, CHEK2, NR5A1, EVC2, DEPDC5, COL4A3, LIG4, FANCM, COL11A2, BTD, PLEC, DNAAF1, EIF2AK4, CRLF1, MLH1, HBA2, EVC, SCN2A, USH2A, RPE65, CTNNA1, BRCA2, HNF1B, GALE, IQSEC2, ELP1, WFS1, CRB1, EXT1, TCTN3, NF1, SLC24A1, NBN, GNPTAB, SCN5A, OAT, MKS1, COL1A1, MSH2, BARD1, EYS, H1-4, SLC29A3, MOCS1, KMT2C, TTLL5, ATM, VSX2, NBEA, HBB, SDCCAG8, PALB2, DNAAF5, LMNA, GAA, SERPING1, FANCD2, ARID1B, PKD1, SHH, DNAH5, CNGA1, CLCN7, NEFL, CLN3, CLCN1, SELENON, BSCL2, PEX12, PANK2, SLX4, PCDH19, PROM1, NOTCH2, CFTR, SACS, CASR, RB1, PAH, ABCC8, LIPA, KLHL40, BRIP1, SPG11, FGD4, EP300, SCN9A, CAV3, MFSD8, CDHR1, VWF, BRCA1, RHO, FAN1, LARGE1, WRN, ABCD4, SPTA1, HEXA, STXBP1, PLA2G6, CRX, APC, GPNMB, CENPF, EXOSC3, DYNC2H1, PIEZO2, FLNC, COMP, DNAAF2, RP1, SLC37A4, ATP7B, DNAH11, BLM, NEB, FBN1, CHM, CDKL5, ADGRV1, COL6A2, KMT2D, ABCA4, FANCA, TPP1, KIAA0586, WASHC5, ABCA12, TGM1

Column: lqaf143_supplemental_file.xls-Pathogenic_Likely_Pathogenic-Symbol
Genes (46): GALK1, COL4A3, MMAA, AGXT, NBN, NR2E3, LRAT, XPC, LZTR1, FLVCR1, HBA2, NF1, GNE, POMT1, GFM1, TTC7A, FANCG, DLL3, BRCA1, SLC12A6, GCSH, DOCK7, CUL3, CASQ2, PCCA, ATM, USH2A, TP53, CRB1, ATP7B, NEB, SLC12A3, SRD5A2, GALC, PEX1, FANCA, HBB, BEST1, ALDOB, COL1A1, SETX, IRF2BPL, PNPO, KIAA0753, BCKDHB, PYGM

Column: lqaf143_supplemental_file.xls-Conflicting_Pathogenicity-Symbol
Genes (149): TMEM43, COL3A1, SMAD9, VWF, COL1A1, MUTYH, PEX10, MET, DSG2, NLRP12, FHL1, NHS, PKLR, SGCD, ARSB, MYBPC3, PDE6A, CHEK2, ZNF469, USH1C, FOXC2, CLCNKB, FRAS1, CLN6, ATL1, MPDU1, DSP, LPIN2, SACS, GJB3, DNAH5, BLM, PCCA, DNAH11, ACTB, SGSH, NARS2, CACNA1A, MOCS1, COL4A3, DYSF, COL6A3, PLA2G6, GAA, APC, SOS1, DBH, POLH, ASAH1, XDH, COL12A1, AP5Z1, KCNJ1, FLNB, SPG11, NF1, DMD, TSC2, POLG, CASR, MLH1, LAMA2, KCNH2, NEK8, TRIM32, PRPH2, CRB1, TERT, WFS1, LOXHD1, BRCA2, ATM, BSCL2, SEPTIN9, PTCH1, CTC1, RINT1, VHL, MYL2, CDH23, TTC21B, COL6A2, DYNC2H1, COL5A2, RAD51C, WRN, AHI1, GCDH, CFTR, EHMT1, RYR1, COASY, SLC3A1, PCARE, KCNJ2, SPTAN1, BRCA1, VPS13A, NTRK1, EYS, RBP3, PCDH15, OCRL, TRPV4, NEK1, MCIDAS, MOCS2, CC2D2A, HNF4A, ACADVL, TTN, PYGL, CEP290, PLEC, BRIP1, MYH9, CACNA1S, RIT1, CNTNAP2, RYR2, CSPP1, ADGRV1, SETX, MSH2, SLC4A1, MARS1, PLCG2, SCNN1A, ITPR1, ABCG5, AKAP9, CAV3, MSH6, COL9A3, ADNP, SHANK3, WNK1, A2ML1, ATP7B, IFT140, CTRC, SYNE2, NEB, KIAA0586, KMT2D, GALT, LRP4, SMARCA4, CLCN1
